Paper: PMC8091745
Source: Rummagene, which extracts columns of genes from supplementary tables. Genes are given as human symbols even where the study used another organism, and not in the table's order.

Column: 12862_2021_Article_1801.nxml--Gene
Caption: nonhominidae and hominini vs. nonhominini placental mammals by employing clade model c (CmC) (Table **3**)  Divergent selection constraint parameters estimation and likelihood scores for eight MCPH genes on different partition of mammalian phylogenyCEP135CmC-SimiansCmC-catarrhiniCmC-greatapesCmC-homininiM2a_relZNF335CmC-simiansPHC1SASS6CDK6MFSD2ACITKIF14
Genes (8): KIF14, PHC1, CDK6, CIT, MFSD2A, CEP135, ZNF335, SASS6
